Paper: PMC3584047
Source: Rummagene, which extracts columns of genes from supplementary tables. Genes are given as human symbols even where the study used another organism, and not in the table's order.

Column: pone.0057650.s008.doc-0-Gene_name
Caption: most stably expressed control genes, whereas ABL was found to be the worst-scoring one (**Table S2**)  Candidate housekeeping genes ranked by geNorm and NormFinder software according to their expression stability values. The lower the value, the greater the stability.(DOC)  Click here for additional data file
Genes (7): B2M, BCR, GAPDH, GUSB, HPRT1, MRPL19, TBP

Column: pone.0057650.s007.doc-0-Target_gene
Caption: efficiency was close to 2 (within 75–107%) for all housekeeping and target gene primers (**Table S1**)  qPCR primer sequences and amplification settings.(DOC)  Click here for additional data file
Genes (20): AR, B2M, BCR, CASP9, CEBPB, EGR1, GAPDH, GUSB, HNF4A, HNRNPL, HPRT1, HSF1, MRPL19, MYC, NFYA, NFYB, NFYC, SP1, STIP1, TBP

Column: pone.0057650.s010.doc-0-Network
Caption: a variant of the “shortest paths” algorithm was used to generate transcriptional regulation networks (**Table S4**)  Statistics of MetaCore network analysis of proteomic data and significant functional protein subnetworks using “transcription regulation” algorithm.(DOC)  Click here for additional data file
Genes (18): CREB1, E2F1, EGR1, ESRRA, ETS1, GATA1, HIF1A, HSF1, HSF2, MYC, NFIA, NRF1, ONECUT1, SMAD3, SP1, SP3, SRF, USF1
